Paper: PMC7750280
Gene lists read by software from the paper's tables and supplementary files (Rummagene). Names were converted to human gene symbols, whatever the organism studied; row order is not kept.

Column: v1.xml-Table_1-gene
Genes (6): ARHGAP31, ALG13, AK8, AK7, AKT3, AP1S2
